Paper: PMC9693326
Source: Rummagene, which extracts columns of genes from supplementary tables. Genes are given as human symbols even where the study used another organism, and not in the table's order.

Column: ijms-23-14160.pdf-1-Gene
Genes (6): CCN2 CCN1 ANKRD1 H2AZ1 CYP19A1 GAPDH
